Paper: PMC8308834
Gene lists read by software from the paper's tables and supplementary files (Rummagene). Names were converted to human gene symbols, whatever the organism studied; row order is not kept.

Column: pathogens-10-00913.nxml--Unnamed_0; pathogens-10-00913.nxml--Gene
Caption: dopamine receptor D1 (DRD1), tyrosine hydroxylase (TH), crystallin mu (Crym), and glucosylceramidase beta (GBA) (**Table 2**)  Primers used for detection of specific genes. Primers were designed in Primerquest (IDT SciTools) from human transcripts obtained from NCBI Nucleotide. Ascension numbers were obtained from NCBI Nucleotide databaseGFAPIba1CCR5DRD1THCRYMGBASLC6A4HTR3BIL-1aCXCL10IL-10Aldh1l1
Genes (10): DRD1, CRYM, GBA1, CCR5, TH, HTR3B, CXCL10, SLC6A4, IL10, GFAP
